Paper: PMC6595416
Source: Rummagene, which extracts columns of genes from supplementary tables. Genes are given as human symbols even where the study used another organism, and not in the table's order.

Column: main.nxml--Unnamed_0
Caption: and volcano plots (Fig. 2). Top 10 up- and down-regulated genes are listed in **Table 1**  Top-10 highest up- and down-regulated genes between ‘hSKP-HPC NASH’ vs control samples, ‘hSKP-HPC NASH’ + elafibranor 10 μM vs ‘hSKP-HPC NASH’ and ‘hSKP-HPC NASH’ + elafibranor 30 μM vs ‘hSKP-HPC NASH’. [Analysis cut-off: fold change [-2; +2], p ≤ 0.05 (Fischer's exact test)]Gene7.8LINC00304STYK1HMOX1MAP2KCNE4mir-146NMRAL2PSLCO2B1HIST1H4F−3.1CCL19DIRAS3DTLGAP43IL24IL1RNWISP1METTL7AMXRA5
Genes (18): ADH1B, AHNAK2, AQP3, CCL8, COXFA4L3, CSF3, CXCL5, CXCL8, DEPP1, HCK, MMP3, PPL, PTGS2, SERPINB4, SLC40A1, ST8SIA4, STMN2, SYNE2

Column: main.nxml--hSKP-HPC_NASH_elafibranor_10_μM
Genes (16): CCL5, CES1, KLHL24, MRPS15, MXRA5, NQO1, OSGIN2, PIR, PSAT1, RAB27B, SEL1L3, SLC38A1, SLC7A11, TMEFF2, TSPAN11, VCAM1

Column: main.nxml--Unnamed_4
Genes (15): CCL19, CCN4, DIRAS3, DTL, GAP43, H4C6, HMOX1, IL1RN, IL24, KCNE4, MAP2, MXRA5, SLCO2B1, STYK1, TMT1A
